Paper: PMC8128437
Gene lists read by software from the paper's tables and supplementary files (Rummagene). Names were converted to human gene symbols, whatever the organism studied; row order is not kept.

Column: elife-67172-supp3.xlsx-Tumor_Seq_Index-Unnamed_4
Caption: **Supplementary file 3**  Tumor sequencing, qPCR, and maximum depth sequencing assay primers
Genes (6): ATP5PF F2 F3 F5 F7 F8
